Paper: PMC11704194 (part 4 of 6)
Gene lists read by software from the paper's tables and supplementary files (Rummagene). Names were converted to human gene symbols, whatever the organism studied; row order is not kept.

Column: 41421_2024_742_MOESM2_ESM.xlsx-Supplenebtary_Table_2d-6p23
Genes (978): AARS2, ABCC10, ABCF1, ABHD16A, ABRACL, ABT1, ACAT2, ACOT13, ADAT2, ADGB, ADGRB3, ADGRF1, ADGRF4, ADGRF5, ADGRG6, ADTRP, AFDN, AFG1L, AGER, AGPAT1, AGPAT4, AHI1, AIF1, AIG1, AK9, AKAP12, AKAP7, AKIRIN2, ALDH5A1, ALDH8A1, AMD1, ANKRD6, ANKS1A, APOBEC2, APOM, ARFGEF3, ARG1, ARHGAP18, ARID1B, ARMC12, ARMC2, ASCC3, ASF1A, ATAT1, ATF6B, ATG5, ATP6V1G2, ATXN1, B3GALT4, B3GAT2, BACH2, BAG2, BAG6, BAK1, BCKDHB, BCLAF1, BEND3, BEND6, BICRAL, BLOC1S5, BLTP3A, BMP5, BMP6, BNIP5, BPHL, BRD2, BRPF3, BTBD9, BTN1A1, BTN2A1, BTN2A2, BTN3A1, BTN3A2, BTN3A3, BTNL2, BYSL, C2, C4A, C4B, C6orf118, C6orf120, C6orf132, C6orf136, C6orf141, C6orf15, C6orf163, C6orf47, C6orf52, C6orf58, C6orf62, C6orf89, CAGE1, CALHM4, CALHM5, CALHM6, CAP2, CAPN11, CARMIL1, CASP8AP2, CCDC167, CCDC170, CCDC28A, CCHCR1, CCN2, CCN6, CCNC, CCND3, CCR6, CD109, CD164, CD2AP, CD83, CDC40, CDC50A, CDC5L, CDK19, CDKAL1, CDKN1A, CDSN, CDYL, CENPQ, CENPW, CEP162, CEP43, CEP57L1, CEP85L, CFAP206, CFB, CGA, CGAS, CILK1, CITED2, CLDN20, CLIC1, CLIC5, CLPS, CLPSL1, CLPSL2, CLVS2, CMTR1, CNKSR3, CNPY3, CNR1, COL10A1, COL11A2, COL12A1, COL19A1, COL21A1, COL9A1, COQ3, COX7A2, CPNE5, CRIP3, CRISP1, CRISP2, CRISP3, CSNK2B, CTAGE9, CUL7, CUL9, CUTA, CYB5R4, CYP21A2, CYP39A1, DAAM2, DACT2, DAXX, DCBLD1, DCDC2, DCPH1, DDAH2, DDO, DDR1, DDX39B, DDX43, DEF6, DEFB110, DEFB112, DEFB113, DEFB114, DEK, DHX16, DLK2, DLL1, DNAH8, DNPH1, DOP1A, DPPA5, DRC5, DSE, DSP, DST, DTNBP1, DUSP22, DXO, DYNLT1, DYNLT2, E2F3, ECHDC1, ECI2, ECT2L, EDN1, EEF1A1, EEF1E1, EFHC1, EGFL8, EHMT2, ELOVL2, ELOVL4, ELOVL5, ENPP1, ENPP3, ENPP4, ENPP5, EPB41L2, EPHA7, EPM2A, ERMARD, ERVFRD-1, ESR1, ETV7, EXOC2, EYA4, EYS, EZR, F13A1, FABP7, FAM120B, FAM135A, FAM162B, FAM184A, FAM217A, FAM229B, FAM50B, FAM8A1, FANCE, FARS2, FAXC, FBXL4, FBXO30, FBXO5, FBXO9, FGD2, FHL5, FIG4, FILIP1, FKBP5, FKBPL, FLOT1, FNDC1, FOXC1, FOXF2, FOXO3, FOXP4, FOXQ1, FRK, FRMD1, FRS3, FUCA2, FUT9, FYN, GABBR1, GABRR1, GABRR2, GCLC, GCM1, GCM2, GCNT2, GFOD1, GFRAL, GINM1, GJA1, GJA10, GJB7, GLO1, GLP1R, GLYATL3, GMDS, GMNN, GMPR, GNL1, GNMT, GOPC, GPANK1, GPLD1, GPR31, GPR6, GPR63, GPRC6A, GPSM3, GPX5, GPX6, GRIK2, GRM1, GRM4, GSTA1, GSTA2, GSTA3, GSTA4, GSTA5, GTF2H4, GTF2H5, GTF3C6, GTPBP2, GUCA1A, GUCA1B, H1-1, H1-2, H1-3, H1-4, H1-5, H1-6, H2AC1, H2AC11, H2AC12, H2AC13, H2AC14, H2AC15, H2AC16, H2AC17, H2AC4, H2AC6, H2AC7, H2AC8, H2BC1, H2BC11, H2BC12, H2BC13, H2BC14, H2BC15, H2BC17, H2BC3, H2BC5, H2BC9, H3C1, H3C10, H3C11, H3C12, H3C2, H3C3, H3C4, H3C6, H3C7, H3C8, H4C1, H4C11, H4C12, H4C13, H4C2, H4C3, H4C4, H4C5, H4C6, H4C7, H4C8, H4C9, HACE1, HBS1L, HCRTR2, HDAC2, HDDC2, HDGFL1, HEBP2, HECA, HEY2, HFE, HINT3, HIVEP1, HIVEP2, HLA-A, HLA-B, HLA-C, HLA-DMA, HLA-DMB, HLA-DOA, HLA-DOB, HLA-DPA1, HLA-DPB1, HLA-DQA1, HLA-DQA2, HLA-DQB1, HLA-DQB2, HLA-DRA, HLA-DRB1, HLA-DRB5, HLA-E, HLA-F, HLA-G, HMGA1, HMGCLL1, HMGN3, HMGN4, HS3ST5, HSD17B8, HSF2, HSP90AB1, HSPA1A, HSPA1B, HSPA1L, HTR1B, HTR1E, HUS1B, IBTK, ID4, IER3, IFNGR1, IGF2R, IL17A, IL17F, IL20RA, IL22RA2, ILRUN, IMPG1, IP6K3, IPCEF1, IRAK1BP1, IRF4, ITPR3, IYD, JARID2, KATNA1, KCNK16, KCNK17, KCNK5, KCNQ5, KCTD20, KDM1B, KHDC1, KHDC1L, KHDC3L, KHDRBS2, KIAA0319, KIAA0408, KIAA1586, KIF13A, KIF25, KIF6, KIFC1, KLC4, KLHDC3, KLHL31, KLHL32, KPNA5, L3MBTL3, LAMA2, LAMA4, LATS1, LCA5, LEMD2, LGSN, LHFPL5, LIN28B, LMBRD1, LPA, LRFN2, LRP11, LRRC1, LRRC73, LSM2, LST1, LTA, LTB, LTV1, LY6G5B, LY6G5C, LY6G6C, LY6G6D, LY6G6F, LY86, LYRM2, LYRM4, MAD2L1BP, MAK, MAN1A1, MANEA, MAP3K4, MAP3K5, MAP3K7, MAP7, MAPK13, MAPK14, MARCKS, MAS1, MAS1L, MBOAT1, MCCD1, MCHR2, MCM3, MCM9, MCUR1, MDC1, MDFI, MDGA1, MDN1, ME1, MEA1, MED20, MED23, MEP1A, METTL24, MICA, MICAL1, MICB, MLIP, MLN, MMS22L, MMUT, MOCS1, MOG, MOXD1, MPC1, MPIG6B, MRAP2, MRPL14, MRPL18, MRPL2, MRPS10, MRPS18A, MRPS18B, MRS2, MSH5, MTCH1, MTCL3, MTFR2, MTHFD1L, MTO1, MTRES1, MTRF1L, MUC21, MUC22, MUCL3, MYB, MYCT1, MYLIP, MYLK4, MYO6, NCOA7, NCR2, NCR3, NDUFAF4, NEDD9, NELFE, NEU1, NFKBIE, NFKBIL1, NFYA, NHLRC1, NHSL1, NKAIN2, NKAPL, NMBR, NOL7, NOTCH4, NOX3, NQO2, NR2E1, NRM, NRN1, NRSN1, NT5DC1, NT5E, NUDT3, NUP153, NUP43, NUS1, OARD1, OGFRL1, OLIG3, OOEP, OPN5, OPRM1, OR10C1, OR11A1, OR12D2, OR12D3, OR14J1, OR2A4, OR2B2, OR2B3, OR2B6, OR2H1, OR2H2, OR2J2, OR2J3, OR2W1, OR5V1, ORC3, OSTM1, PACRG, PACSIN1, PAK1IP1, PAQR8, PBOV1, PBX2, PCMT1, PDCD2, PDE10A, PDE7B, PDSS2, PERP, PEX3, PEX39, PEX6, PEX7, PFDN6, PGBD1, PGC, PGK2, PGM3, PHACTR1, PHACTR2, PHF1, PHF10, PHF3, PHIP, PI16, PIM1, PKHD1, PKIB, PLA2G7, PLAGL1, PLEKHG1, PLG, PLN, PM20D2, PNISR, PNLDC1, PNPLA1, PNRC1, POLH, POLR1C, POLR1H, POM121L2, POPDC1, POPDC3, POU3F2, POU5F1, PPARD, PPIL1, PPIL4, PPIL6, PPP1R10, PPP1R11, PPP1R14C, PPP1R18, PPP1R3G, PPP2R5D, PPT2, PRDM1, PRDM13, PREP, PRICKLE4, PRIM2, PRKN, PRL, PRP4K, PRPH2, PRR18, PRR3, PRRC2A, PRRT1, PRSS16, PRSS35, PSMB1, PSMB8, PSMB9, PSMG4, PSORS1C1, PSORS1C2, PTCHD4, PTCRA, PTK7, PTP4A1, PTPRK, PXDC1, PXT1, QKI, QRSL1, RAB23, RAB32, RAET1E, RAET1G, RAET1L, RANBP9, RARS2, RBM24, RCAN2, REPS1, REV3L, RFPL4B, RFX6, RGL2, RGS17, RHAG, RIMS1, RING1, RIOK1, RIPK1, RIPOR2, RIPPLY2, RMND1, RNASET2, RNF144B, RNF146, RNF182, RNF217, RNF39, RNF5, RNF8, RNGTT, ROS1, RPF2, RPL10A, RPL7L1, RPP21, RPP40, RPS10, RPS10-NUDT3, RPS12, RPS18, RPS6KA2, RRAGD, RREB1, RRP36, RSPH3, RSPH4A, RSPH9, RSPO3, RTN4IP1, RUNX2, RWDD1, RWDD2A, RXRB, SACK1B, SAMD3, SAMD5, SAPCD1, SASH1, SAYSD1, SCAF8, SCAND3, SCGN, SCML4, SCUBE3, SDHAF4, SEC63, SENP6, SERAC1, SERINC1, SERPINB1, SERPINB6, SERPINB9, SESN1, SF3B5, SFT2D1, SFTA2, SGK1, SH3BGRL2, SHPRH, SIM1, SIRT5, SKIC2, SLC16A10, SLC17A1, SLC17A2, SLC17A3, SLC17A4, SLC17A5, SLC18B1, SLC22A1, SLC22A16, SLC22A2, SLC22A23, SLC22A3, SLC22A7, SLC25A27, SLC26A8, SLC29A1, SLC2A12, SLC35A1, SLC35B2, SLC35B3, SLC35D3, SLC35F1, SLC39A7, SLC44A4, SLC60A2, SMAP1, SMIM13, SMIM29, SMIM8, SMOC2, SMPD2, SMPDL3A, SNAP91, SNRNP48, SNRPC, SNX14, SNX3, SNX9, SOBP, SOD2, SOX4, SPACA1, SPATS1, SPDEF, SRF, SRPK1, SRSF12, SRSF3, SSR1, STK38, STX11, STX7, STXBP5, SUMO4, SUPT3H, SYCP2L, SYNCRIP, SYNE1, SYNGAP1, SYNJ2, SYTL3, TAAR1, TAAR2, TAAR5, TAAR6, TAAR8, TAAR9, TAB2, TAF11, TAF8, TAGAP, TAP1, TAP2, TAPBP, TBC1D22B, TBC1D32, TBC1D7, TBCC, TBP, TBPL1, TBX18, TBXT, TCF19, TCF21, TCP1, TCP11, TDP2, TDRD6, TEAD3, TENT5A, TFAP2A, TFAP2B, TFAP2D, TFB1M, TFEB, THBS2, THEMIS, TIAM2, TINAG, TJAP1, TMEM14A, TMEM14B, TMEM14C, TMEM151B, TMEM170B, TMEM181, TMEM200A, TMEM217, TMEM242, TMEM244, TMEM63B, TNF, TNFAIP3, TNFRSF21, TNXB, TOMM6, TPBG, TPD52L1, TPMT, TRAF3IP2, TRAM2, TRAPPC3L, TRDN, TREM1, TREM2, TREML1, TREML2, TREML4, TRERF1, TRIM10, TRIM15, TRIM26, TRIM27, TRIM31, TRIM38, TRIM39, TRIM39-RPP21, TRIM40, TRMT11, TSBP1, TSPO2, TSPYL1, TSPYL4, TTBK1, TTK, TTLL2, TUBB, TUBB2A, TUBB2B, TUBE1, TULP1, TULP4, TXLNB, TXNDC5, UBD, UBE2J1, UBE3D, UBR2, UFL1, ULBP1, ULBP2, ULBP3, UNC5CL, UNC93A, UQCC2, USP45, USP49, UST, UTRN, VARS1, VARS2, VEGFA, VGLL2, VIP, VNN1, VNN2, VPS52, VTA1, VWA7, WASF1, WDR27, WDR46, WHR1, WRNIP1, WTAP, XPO5, YIPF3, ZBTB12, ZBTB2, ZBTB22, ZBTB24, ZBTB9, ZC2HC1B, ZC3H12D, ZDHHC14, ZFAND3, ZFP57, ZKSCAN3, ZKSCAN4, ZKSCAN8, ZNF165, ZNF184, ZNF292, ZNF311, ZNF318, ZNF322, ZNF391, ZNF451, ZNF76, ZSCAN12, ZSCAN16, ZSCAN23, ZSCAN26, ZSCAN31, ZSCAN9, ZUP1

Column: 41421_2024_742_MOESM2_ESM.xlsx-Supplenebtary_Table_2d-12q23_3
Genes (981): A2M, A2ML1, AAAS, AACS, ABCB9, ABCC9, ABCD2, ABTB3, ACACB, ACAD10, ACADS, ACKR5, ACRBP, ACSM4, ACSS3, ACTR6, ACVR1B, ACVRL1, ADAMTS20, ADCY6, ADGRD1, ADIPOR2, AEBP2, AGAP2, AICDA, AKAP3, ALDH1L2, ALDH2, ALG10, ALG10B, ALKBH2, ALX1, AMDHD1, AMHR2, AMIGO2, AMN1, ANAPC5, ANAPC7, ANKLE2, ANKRD13A, ANKRD33, ANKRD52, ANKS1B, ANO2, ANO4, ANO6, ANP32D, APAF1, APOBEC1, APOF, APOLD1, APPL2, AQP2, AQP5, AQP6, ARF3, ARHGAP9, ARHGDIB, ARHGEF25, ARID2, ARL1, ARL6IP4, ARPC3, ART4, ASB8, ASCL1, ASCL4, ASIC1, ATF1, ATF7, ATF7IP, ATG101, ATN1, ATP23, ATP2A2, ATP2B1, ATP5F1B, ATP5MC2, ATP6V0A2, ATXN2, ATXN7L3B, AVIL, AVPR1A, B3GNT4, B4GALNT1, B4GALNT3, BAZ2A, BBS10, BCAT1, BCDIN3D, BCL2L14, BCL7A, BEST3, BHLHE41, BICD1, BICDL1, BIN2, BLOC1S1, BLTP3B, BMAL2, BORCS5, BRAP, BRI3BP, BTG1, C12orf42, C12orf43, C12orf56, C12orf57, C12orf60, C12orf71, C12orf75, C12orf76, C1QL4, C1R, C1RL, C1S, C2CD5, C3AR1, CABP1, CACNA1C, CACNA2D4, CACNB3, CALCOCO1, CAMKK2, CAND1, CAPRIN2, CAPS2, CAPZA3, CBX5, CCDC184, CCDC38, CCDC59, CCDC60, CCDC62, CCDC63, CCDC77, CCDC91, CCDC92, CCER1, CCND2, CCNT1, CCT2, CD163, CD163L1, CD27, CD4, CD63, CD69, CD9, CDCA3, CDK17, CDK2, CDK2AP1, CDK4, CDKN1B, CELA1, CEP290, CEP83, CERS5, CFAP251, CFAP73, CHD4, CHFR, CHPT1, CHST11, CIT, CKAP4, CLEC12A, CLEC12B, CLEC1A, CLEC1B, CLEC2A, CLEC2B, CLEC2D, CLEC4A, CLEC4C, CLEC4D, CLEC4E, CLEC6A, CLEC7A, CLEC9A, CLIP1, CLSTN3, CMAS, CMKLR1, CNOT2, CNPY2, CNTN1, COL2A1, COPS7A, COPZ1, COQ10A, COQ5, CORO1C, COX14, COX6A1, COXFA4L2, CPM, CPNE8, CPSF6, CRACR2A, CRADD, CREBL2, CRY1, CS, CSAD, CSRNP2, CSRP2, CTDSP2, CUX2, CYP27B1, DAO, DAZAP2, DBX2, DCD, DCN, DCP1B, DCTN2, DDIT3, DDN, DDX11, DDX23, DDX47, DDX51, DDX54, DDX55, DENND5B, DENR, DEPDC4, DERA, DGKA, DHH, DHX37, DIABLO, DIP2B, DNAH10, DNAI7, DNAJC14, DNAJC22, DNM1L, DPPA3, DPY19L2, DRAM1, DRC10, DRC2, DTX1, DTX3, DUSP16, DUSP6, DYNLL1, DYRK2, DYRK4, E2F7, EEA1, EEF1AKMT3, EID3, EIF2B1, EIF4B, ELK3, EMG1, EMP1, ENDOU, ENO2, EP400, EPS8, EPYC, ERBB3, ERC1, ERGIC2, ERP27, ERP29, ESPL1, ESYT1, ETFBKMT, ETFRF1, ETNK1, ETV6, FAABTP, FAIM2, FAM186A, FAM186B, FAM216A, FAM222A, FAM234B, FAM90A1, FAR2, FBRSL1, FBXL14, FBXO21, FBXW8, FERRY3, FGD4, FGD6, FGF23, FGF6, FGFR1OP2, FICD, FIGNL2, FKBP11, FKBP4, FMNL3, FOXJ2, FOXM1, FOXN4, FRS2, FZD10, GABARAPL1, GALNT4, GALNT6, GALNT8, GALNT9, GAPDH, GARIN6, GAS2L3, GATC, GCN1, GDF11, GDF3, GIT2, GLI1, GLIPR1, GLIPR1L1, GLIPR1L2, GLS2, GLT1D1, GLT8D2, GLTP, GNB3, GNPTAB, GNS, GOLGA3, GOLT1B, GPD1, GPN3, GPR162, GPR19, GPR84, GPRC5A, GPRC5D, GRIN2B, GRIP1, GSG1, GTF2H3, GTSF1, GUCY2C, GXYLT1, GYS2, H1-7, H2AJ, H3-5, H4C16, HAL, HCAR1, HCAR2, HCAR3, HCFC2, HDAC7, HEBP1, HECTD4, HELB, HIGD1C, HIP1R, HMGA2, HNF1A, HNRNPA1, HOXC10, HOXC11, HOXC12, HOXC13, HOXC4, HOXC5, HOXC6, HOXC8, HOXC9, HPD, HRK, HSD17B6, HSP90B1, HSPB8, HVCN1, IAPP, IFFO1, IFNG, IFT81, IGF1, IGFBP6, IKBIP, IKZF4, IL22, IL23A, IL26, IL31, ING4, INHBC, INHBE, INTS13, IPO8, IQSEC3, IRAG2, IRAK3, IRAK4, ISCU, ITFG2, ITGA5, ITGA7, ITGB7, ITPR2, KANSL2, KCNA1, KCNA5, KCNA6, KCNC2, KCNH3, KCNJ8, KCNMB4, KCTD10, KDM2B, KDM5A, KERA, KICS2, KIF21A, KIF5A, KITLG, KLHL42, KLRB1, KLRC1, KLRC2, KLRC3, KLRC4, KLRC4-KLRK1, KLRD1, KLRF1, KLRF2, KLRG1, KLRK1, KMT5A, KNTC1, KRAS, KRR1, KRT1, KRT18, KRT2, KRT3, KRT4, KRT5, KRT6A, KRT6B, KRT6C, KRT7, KRT71, KRT72, KRT73, KRT74, KRT75, KRT76, KRT77, KRT78, KRT79, KRT8, KRT80, KRT81, KRT82, KRT83, KRT84, KRT85, KRT86, KSR2, LACRT, LAG3, LALBA, LARP4, LDHB, LEMD3, LETMD1, LGR5, LHX5, LIMA1, LIN7A, LLPH, LMBR1L, LMNTD1, LMO3, LPAR5, LPCAT3, LRIG3, LRP1, LRP6, LRRC10, LRRC23, LRRC43, LRRIQ1, LRRK2, LRTM2, LTA4H, LTBR, LUM, LYLDT1, LYZ, M6PR, MAGOHB, MANSC1, MANSC4, MAP1LC3B2, MAP3K12, MAPKAPK5, MBD6, MCRS1, MDM2, MED13L, MED21, METAP2, METTL1, METTL25, MFAP5, MGAT4C, MGP, MGST1, MIP, MLEC, MLF2, MLXIP, MMAB, MMP17, MMP19, MON2, MORN3, MPHOSPH9, MRPL42, MRPL51, MRPS35, MSI1, MSRB3, MTERF2, MTRFR, MUCL1, MVK, MYBPC1, MYF5, MYF6, MYG1, MYL2, MYL6, MYL6B, MYO1A, MYO1H, NAA25, NAB2, NABP2, NACA, NANOG, NANOGNB, NAP1L1, NAV3, NCAPD2, NCKAP1L, NCKAP5L, NCOR2, NDUFA12, NDUFA9, NECAP1, NEDD1, NELL2, NEMP1, NEUROD4, NFE2, NFYB, NINJ2, NOC4L, NOP2, NOPCHAP1, NOS1, NPFF, NR1H4, NR2C1, NR4A1, NRIP2, NT5DC3, NTF3, NTN4, NTS, NUAK1, NUDT4, NUDT4B, NUP107, NUP37, NXPH4, OAS1, OAS2, OAS3, OASL, OGFOD2, OLR1, OR10A7, OR10AD1, OR10P1, OR6C1, OR6C2, OR6C3, OR6C4, OR6C6, OR6C65, OR6C68, OR6C70, OR6C74, OR6C75, OR6C76, OR8S1, OR9K2, ORAI1, ORMDL2, OS9, OSBPL8, OTOGL, OVCH1, P2RX2, P2RX4, P2RX7, P3H3, PA2G4, PAH, PAN2, PARP11, PARPBP, PAWR, PCBP2, PCED1B, PDE1B, PDE3A, PDE6H, PDZRN4, PEBP1, PEX5, PFDN5, PFKM, PGAM5, PHB2, PHC1, PHETA1, PHLDA1, PIANP, PIK3C2G, PIP4K2C, PITPNM2, PIWIL1, PKP2, PLA2G1B, PLBD1, PLBD2, PLCZ1, PLEKHA5, PLEKHG6, PLEKHG7, PLXNC1, PMCH, PMEL, POC1B, POC1B-GALNT4, POLE, POLR3B, POP5, POU6F1, PPFIA2, PPFIBP1, PPHLN1, PPM1H, PPP1CC, PPP1R12A, PPP1R1A, PPTC7, PRB1, PRB2, PRB3, PRB4, PRDM4, PRH1, PRH2, PRICKLE1, PRIM1, PRKAB1, PRKAG1, PRMT8, PRPF40B, PRPH, PRR13, PRR4, PSMD9, PTGES3, PTHLH, PTMS, PTPN11, PTPN6, PTPRB, PTPRO, PTPRQ, PTPRR, PUS1, PUS7L, PWP1, PXMP2, PXN, PYM1, PYROXD1, PZP, R3HDM2, RAB21, RAB35, RAB3IP, RAB5B, RACGAP1, RAD51AP1, RAD52, RAD9B, RAN, RAP1B, RAPGEF3, RARG, RASAL1, RASSF3, RASSF8, RASSF9, RBM19, RBMS2, RBP5, RDH16, RDH5, RECQL, REDIC1, REP15, RERG, RERGL, RESF1, RFC5, RFLNA, RFX4, RHEBL1, RHNO1, RHOF, RIC8B, RILPL1, RILPL2, RIMBP2, RIMKLB, RITA1, RLIG1, RND1, RNF10, RNF34, RNF41, RNFT2, RPAP3, RPH3A, RPL41, RPL6, RPLP0, RPS26, RSRC2, RXYLT1, SARNP, SART3, SAXO6, SBNO1, SCAF11, SCARB1, SCN8A, SCNN1A, SCYL2, SDR9C7, SDS, SDSL, SELPLG, SENP1, SETD1B, SFSWAP, SH2B3, SHMT2, SINHCAF, SIRT4, SLC11A2, SLC15A4, SLC15A5, SLC16A7, SLC17A8, SLC25A3, SLC2A13, SLC2A14, SLC2A3, SLC35E3, SLC38A1, SLC38A2, SLC38A4, SLC39A5, SLC41A2, SLC48A1, SLC4A8, SLC5A8, SLC61A1, SLC6A12, SLC6A13, SLC6A15, SLC8B1, SLCO1A2, SLCO1B1, SLCO1B3, SLCO1C1, SMAGP, SMARCC2, SMARCD1, SMCO2, SMCO3, SMUG1, SNRNP35, SNRPF, SOAT2, SOCS2, SOX5, SP1, SP7, SPATS2, SPIC, SPPL3, SPRING1, SPRYD3, SPRYD4, SPSB2, SPX, SRGAP1, SRRM4, SRSF9, SSH1, SSPN, ST8SIA1, STAB2, STAC3, STAT2, STAT6, STK38L, STRAP, STX2, STYK1, SUDS3, SUOX, SVOP, SYCP3, SYT1, SYT10, TAC3, TAFA2, TAMALIN, TAOK3, TAPBPL, TARBP2, TAS2R10, TAS2R13, TAS2R14, TAS2R19, TAS2R20, TAS2R30, TAS2R31, TAS2R42, TAS2R43, TAS2R46, TAS2R50, TAS2R7, TAS2R8, TAS2R9, TBC1D15, TBC1D30, TBK1, TBX3, TBX5, TCHP, TCP11L2, TCTN1, TCTN2, TDG, TEAD4, TESC, TESPA1, TFCP2, THAP2, TIGAR, TIMELESS, TM7SF3, TMBIM4, TMBIM6, TMCC3, TMED2, TMEM106C, TMEM116, TMEM117, TMEM119, TMEM120B, TMEM132B, TMEM132C, TMEM132D, TMEM233, TMEM263, TMEM52B, TMPO, TMPRSS12, TMT1A, TMT1B, TMTC1, TMTC2, TMTC3, TNFRSF1A, TNS2, TPCN1, TPH2, TPI1, TRAFD1, TRHDE, TRIAP1, TROAP, TRPV4, TSFM, TSPAN11, TSPAN19, TSPAN31, TSPAN8, TSPAN9, TUBA1A, TUBA1B, TUBA1C, TULP3, TWF1, TXNRD1, UBC, UBE2N, UBE3B, ULK1, UNC119B, UNG, UQCC6, USP15, USP30, USP44, USP5, UTP20, VAMP1, VDR, VEZT, VPS29, VPS33A, VPS37B, VSIG10, VWF, WASHC3, WASHC4, WBP11, WIF1, WNK1, WNT1, WNT10B, WNT5B, WSB2, WSCD2, XPOT, YAF2, YARS2, YBX3, YEATS4, ZBTB39, ZC3H10, ZC3H11D, ZCCHC8, ZCRB1, ZDHHC17, ZFC3H1, ZNF10, ZNF140, ZNF26, ZNF268, ZNF384, ZNF385A, ZNF605, ZNF641, ZNF664, ZNF705A, ZNF740, ZNF84

Column: 41421_2024_742_MOESM2_ESM.xlsx-Supplenebtary_Table_2d-15q15_1
Genes (543): AAGAB, ABHD17C, ABHD2, ACAN, ACSBG1, ACTC1, ADAM10, ADAMTS17, ADAMTS7, ADAMTSL3, ADPGK, AEN, AFG2B, AGBL1, AKAP13, ALDH1A2, ALDH1A3, ALPK3, ANKDD1A, ANKRD34C, ANKRD63, ANP32A, ANPEP, ANXA2, AP3B2, AP3S2, AP4E1, APBA2, APH1B, AQP9, AQR, ARHGAP11A, ARHGAP11B, ARID3B, ARIH1, ARNT2, ARPIN-AP3S2, ARPP19, ARRDC4, ASB7, ATOSA, ATP10A, ATP8B4, AVEN, B2M, BAHD1, BBS4, BCL2A1, BCL2L10, BLM, BLOC1S6, BMF, BNC1, BNIP2, BTBD1, BUB1B, C15orf40, C15orf61, C15orf62, C2CD4A, C2CD4B, CA12, CALML4, CAPN3, CATSPER2, CCDC32, CCDC33, CCDC9B, CCNB2, CCNDBP1, CCPG1, CD276, CDAN1, CDIN1, CELF6, CEMIP, CEP152, CERS3, CFAP161, CGNL1, CHAC1, CHD2, CHRFAM7A, CHRM5, CHRNA3, CHRNA5, CHRNA7, CHRNB4, CHST14, CHSY1, CIAO2A, CIB1, CIB2, CILP, CIMAP1C, CKMT1A, CKMT1B, CLK3, CLN6, CLPX, COMMD4, COPS2, CORO2B, COX5A, COXFA4L3, CPEB1, CPLX3, CRABP1, CRTC3, CSK, CSNK1G1, CSPG4, CTDSPL2, CTSH, CTXN2, CYFIP1, CYP11A1, CYP19A1, CYP1A1, CYP1A2, DAPK2, DENND4A, DET1, DIS3L, DISP2, DLL4, DMXL2, DNAAF4, DNAJA4, DNAJC17, DPH6, DPP8, DTWD1, DUOX1, DUOX2, DUOXA1, DUOXA2, DUT, EDC3, EHD4, EID1, EIF2AK4, EIF3J, ELL3, EMC4, EMC7, ENTREP2, EPB42, ETFA, EXD1, FAH, FAM174B, FAM219B, FAM227B, FAM81A, FAN1, FANCI, FBN1, FBXL22, FBXO22, FEM1B, FES, FGF7, FMN1, FOXB1, FRMD5, FSD2, FSIP1, FURIN, GABPB1, GABRA5, GABRB3, GABRG3, GALK2, GANC, GATM, GCHFR, GCNT3, GCOM1, GDPGP1, GJD2, GLCE, GLDN, GNB5, GOLGA6A, GOLGA6B, GOLGA6C, GOLGA6D, GOLGA6L1, GOLGA6L10, GOLGA6L6, GOLGA6L9, GOLGA8A, GOLGA8B, GOLGA8F, GOLGA8G, GOLM2, GPR176, GRAMD2A, GREM1, GTF2A2, HACD3, HAPLN3, HAUS2, HCN4, HDC, HDDC3, HDGFL3, HERC1, HERC2, HEXA, HIGD2B, HMG20A, HOMER2, HYKK, HYPK, ICE2, IDH2, IDH3A, IGDCC3, IGDCC4, IGF1R, IL16, IMP3, INO80, INSYN1, INTS14, IQCH, IQGAP1, IREB2, ISG20, ISL2, ISLR, ISLR2, ITGA11, ITPKA, IVD, JMJD7, JMJD7-PLA2G4B, KATNBL1, KBTBD13, KIF23, KIF7, KLF13, KLHL25, KNL1, KNSTRN, LACTB, LARP6, LCMT2, LCTL, LDHAL6B, LEO1, LINGO1, LINS1, LIPC, LMAN1L, LOXL1, LPCAT4, LRRC28, LRRC49, LRRC57, LRRK1, LTK, LYSMD2, LYSMD4, MAGEL2, MAN2A2, MAN2C1, MAP1A, MAP2K1, MAP2K5, MAPDA, MAPK6, MAPKBP1, MCTP2, MEF2A, MEGF11, MEIS2, MESD, MESP1, MESP2, MEX3B, MFAP1, MFGE8, MGA, MINAR1, MINDY2, MKRN3, MNS1, MORF4L1, MPI, MRPL46, MRPS11, MTFMT, MTHFS, MTMR10, MYEF2, MYO1E, MYO5A, MYO5C, MYO9A, MYZAP, NDN, NDUFAF1, NEDD4, NEIL1, NEO1, NGRN, NIPA1, NIPA2, NMB, NOP10, NOX5, NPAP1, NPTN, NR2E3, NR2F2, NRG4, NSMCE3, NTRK3, NUSAP1, NUTM1, OAZ2, OCA2, OIP5, ONECUT1, OR4F15, OR4F6, OR4M2, OR4N4, OTUD7A, PAK6, PAQR5, PARP16, PARP6, PATL2, PCLAF, PCSK6, PDCD7, PDE8A, PDIA3, PEAK1, PEX11A, PGBD4, PGPEP1L, PHGR1, PIAS1, PIF1, PIGB, PKM, PLA2G4B, PLA2G4D, PLA2G4E, PLA2G4F, PLCB2, PLEKHO2, PLIN1, PML, POLG, POLR2M, POTEB, PPCDC, PPIB, PPIP5K1, PPP1R14D, PRC1, PRMT2IP, PRTG, PSMA4, PSTPIP1, PTPN9, PYGO1, RAB11A, RAB27A, RAB8B, RAD51, RAMAC, RASGRF1, RASGRP1, RASL12, RBPMS2, RCCD1, RCN2, REC114, RFX7, RGMA, RHCG, RHOV, RLBP1, RMDN3, RNF111, RORA, RPAP1, RPL4, RPLP1, RPP25, RPS17, RPS27L, RPUSD2, RSL24D1, RTF1, RYR3, SAXO2, SCAMP2, SCAMP5, SCAPER, SCG3, SCG5, SEC11A, SECISBP2L, SELENOS, SEMA4B, SEMA6D, SEMA7A, SENP8, SERF2, SERINC4, SH2D7, SH3GL3, SHC4, SHF, SIN3A, SKIC8, SKOR1, SLC12A1, SLC12A6, SLC24A1, SLC24A5, SLC27A2, SLC28A1, SLC28A2, SLC30A4, SLC51B, SLCO3A1, SLTM, SMAD3, SMAD6, SNAP23, SNAPC5, SNRPA1, SNRPN, SNUPN, SNURF, SNX1, SNX22, SNX33, SORD, SPATS1, SPESP1, SPG11, SPG21, SPINT1, SPPL2A, SPRED1, SPTBN5, SQOR, SRP14, ST20-MTHFS, ST8SIA2, STARD5, STARD9, STOML1, STRA6, STRC, SV2B, SYNM, TARS3, TBC1D21, TBC1D2B, TCF12, TERB2, TEX9, TGM5, TGM7, THAP10, THBS1, THSD4, TICRR, TIPE3, TIPIN, TJP1, TLE3, TLN2, TLNRD1, TM2D3, TM6SF1, TMC3, TMCO5A, TMED3, TMEM202, TMEM266, TMEM62, TMEM87A, TMOD2, TMOD3, TP53BP1, TPM1, TRIM69, TRIP4, TRPM1, TRPM7, TSLIG3B, TSPAN3, TTBK2, TTC23, TTLL13, TUBGCP4, TUBGCP5, TYRO3, UACA, UBAP1L, UBE2Q2, UBE3A, UBL7, UBR1, ULK3, UNC13C, UNC45A, USP3, USP50, USP8, VPS13C, VPS18, VPS33B, VPS39, WDR72, WDR73, WDR76, WDR93, WHAMM, ZFAND6, ZFYVE19, ZNF106, ZNF280D, ZNF592, ZNF609, ZNF710, ZNF770, ZNF774, ZSCAN2, ZSCAN29, ZWILCH
